Paper: PMC3878747
Gene lists read by software from the paper's tables and supplementary files (Rummagene). Names were converted to human gene symbols, whatever the organism studied; row order is not kept.

Column: 1476-511X-12-186.pdf-1-Gene_name
Genes (17): UCP3, RGS16, UCP2, G6PC2, SERINC5, PI4K2A, CYP4F11, ACSL4, CROT, KLF5, PIGW, AGPAT2, RBP1, HSD17B6, SMPDL3B, PIP5KL1, CEL

Column: 1476-511X-12-186.pdf-2-Gene_name
Genes (15): DTL, NOTCH2, USP2, CCL23, TNFSF15, SLC37A2, UCP3, IL17A, RASGRF2, NFKBIZ, NFAT5, CD160, LILRB2, APH1B, UCP2
